Paper: PMC6428685 (part 6 of 6)
Source: Rummagene, which extracts columns of genes from supplementary tables. Genes are given as human symbols even where the study used another organism, and not in the table's order.

Column: NIHMS1003476-supplement-Data_S3.xlsx-MSC-Unnamed_0
Caption: whereas expression of GRIA1 and MAMDC2 genes distinguished MSCs from imPCs and imSMCs (see **Data S3**)
Genes (62): CSTB, FUCA2, KLF6, VIM, MAP3K7CL, SFXN3, MPG, TMEM43, NOG, LEPR, CTSL, EMP3, RAB27B, IFITM2, HEXB, LRP11, GRIA1, TM7SF3, NPY, NTM, SHISA5, CERCAM, ECM1, HSPA2, SPON2, TMEM132B, CYP51A1, SRPX, SERPINB7, CTHRC1, SYNGR2, B4GALT1, CD46, CAPG, MAMDC2, ERMP1, VKORC1, MSMO1, DHRS7, LIPG, ABCC4, TPP1, TCEA3, CD9, AHR, MGLL, GLRX, PROCR, CST3, TMSB10, WNT5A, PLOD3, HPCAL1, CNIH3, AK5, GSN, TRPV2, VWA5A, L1CAM, RCN3, SERPINE2, ARF6
